Gene lists read by software from the paper's tables and supplementary files (Rummagene). Names were converted to human gene symbols, whatever the organism studied; row order is not kept.

Genes (10): EGR1, IFIH1, IFITM1, ISG15, OASL, RIGI, SAMD9, SAMD9L, TNFSF10, XAF1
Column: 40001_2021_Article_609.nxml--ID
Caption: Finally, it was observed that the PPI network of GSE147507 has 371 nodes and 44**2**  The function of 10 hub genesIFIH1DDX58ISG15EGR1OASLSAMD9SAMD9LXAF1IFITM1TNFSF10

Genes (51): ADAMTS2, C5AR1, CCL18, CCL19, CCL8, CLEC3B, CRIP1, CSF3R, CSPG4, DAAM2, DIPK2B, EGR1, ERRFI1, FLG, GABRE, GK, HMOX1, HSH2D, HSPB6, ICAM2, IDO1, IFIH1, IFITM1, IFT43, IL1R2, ISG15, LILRB3, LTF, MMP1, NR4A1, OASL, PDK4, PER1, PLLP, POU2AF1, RIGI, RRAD, S100A2, SAMD9, SAMD9L, SIGLEC14, SP140, STAT4, TCF21, THAP2, TNFSF10, TRIM29, UPP1, XAF1, ZBP1, ZC3HAV1
Column: 40001_2021_609_MOESM3_ESM.docx-0-ID
Caption: The gene data of 51 samples were obtained from GSE150**3**  Additional file 3: Table S2. The function and fold change of 52 identified genes

Paper: PMC8677925
